Paper: PMC6694136
Gene lists read by software from the paper's tables and supplementary files (Rummagene). Names were converted to human gene symbols, whatever the organism studied; row order is not kept.

Column: 41467_2019_11558_MOESM3_ESM.xlsx-Supplementary_Data_2-Supplementary_Data_2_Results_from_MetaXcan_and_colocalization_of_GWAS_and_eQTL_results; 41467_2019_11558_MOESM3_ESM.xlsx-Supplementary_Data_2-Unnamed_1; 41467_2019_Article_11558.nxml--Ensembl_ID
Caption: GTEx project to estimate gene-level associations with the trait examined from summary-level GWA study results**2**  Dataset 2
Genes (14): ARL17A RELB ERCC1 ANKRD31 POLR1G APOC2 KANSL1 NECTIN2 CRHR1 LRRC37A2 BLOC1S1 BLOC1S3 GEMIN7 DMPK

Column: 41467_2019_11558_MOESM1_ESM.docx-1-3
Caption: two meta-analyses in individuals of European ancestry combining cohort-specific genome-wide association data generated using **1**  Supplementary information
Genes (7): MAGI3 HLA-DQA1 HTT LDLR KCNK3 HP LPA

Column: 41467_2019_11558_MOESM2_ESM.xlsx-Supplementary_Data_1-Unnamed_5
Caption: previously identified loci that contained variants that showed a significant (P < 7.8 × **1**)  Dataset 1
Genes (46): HP KCNK3 SNX29 PLPP3 POM121C LPL LPA MAGI3 IGF2R TRAIP EBF1 MC2R BSND CHRNA4 ZW10 TOX CELSR2 SIAH1 TMEM18 CHRNA3 FOXO3 USP42 FTO IL6 KLF6 PROX2 SEMA6D CHRNA5 H2BC5 LDLR HTT HLA-DQA1 ELOVL6 ABO FURIN BEND3 DPP4 GRHL1 EPHX2 TMTC2 MSANTD1 GRIK2 NPIPB8 SMAD7 ZC3HC1 B3GLCT
